Paper: PMC10638294
Source: Rummagene, which extracts columns of genes from supplementary tables. Genes are given as human symbols even where the study used another organism, and not in the table's order.

Column: 41598_2023_Article_44028.nxml--Gene
Caption: We constructed a TME signature to predict BCa cell survival. The IMvigor2**1**  The multivariate Cox regression of 18 genesCA12GJB2UGT1A10ITIH2KIR3DL3CXCL13SOCS1LCTCA4USP17L1PCHRM2ITGA5CD274MT1EWNT2B3GNT4SPINK14MUC5B
Genes (18): B3GNT4, CA12, CA4, CD274, CHRM2, CXCL13, GJB2, ITGA5, ITIH2, KIR3DL3, LCT, MT1E, MUC5B, SOCS1, SPINK14, UGT1A10, USP17L1, WNT2
